Source: Rummagene, which extracts columns of genes from supplementary tables. Genes are given as human symbols even where the study used another organism, and not in the table's order.

Genes (10): C12orf57, C2, C3, C4A, C5, C6, C7, C9, CD4, SLC25A5
Column: ijms-25-10002.nxml-Table_2-Clone

Paper: PMC11432296
